Gene lists read by software from the paper's tables and supplementary files (Rummagene). Names were converted to human gene symbols, whatever the organism studied; row order is not kept.

Genes (18): BTK, CCNB1, CCND1, CCND2, CDC25A, CDC25B, CDH1, CDK4, CDK6, CDKN1A, CDKN2A, E2F4, FGFR1, MYCN, PIK3CB, RAF1, RARB, TCL1A
Column: biomedicines-09-00092.nxml--Gene_Card_Code
Caption: that kinases, cytochrome P450, enzymes, and electrochemical transporters were the most occurring targeted classes (**Table 4**)  SwissTarget prediction of potential protein targets for NSC765690 and NSC765599CDK9, CCNT1CDK1CCNB3 CDK1 CCNB1 CCNB2CDK2CCND1 CDK4EGFRSTAT3FGFR1INSRMAPK1PIK3CGPDGFRA PDGFRBROCK1STK11/3/16/CHEK1ABL1CDK5R1 CDK5CCND1, CDK4METCHUKIGF1RMAPK14CCND1, CDK6PIK3CA, PIK3R1ERBB2ERBB4ROCK1/2RIPK2TNKS, TNKS2JAK1SRCFLT1, KDR

Genes (19): ABL1, CDK1, CDK2, CHUK, EGFR, ERBB2, ERBB4, FGFR1, IGF1R, INSR, JAK1, MAPK1, MAPK14, MET, PIK3CG, RIPK2, ROCK1, SRC, STAT3
Column: biomedicines-09-00092.nxml--Common_Name

Paper: PMC7832910
